Paper: PMC12891518 (part 1 of 3)
Source: Rummagene, which extracts columns of genes from supplementary tables. Genes are given as human symbols even where the study used another organism, and not in the table's order.

Column: 41523_2025_Article_888.nxml-Table_1-Gene_a
Genes (24): AZIN1, CDKAL1, CLK1, COX11, DDA1, HSPA4, IL6ST, LIN54, LMO4, MAEA, MAP3K11, NF1, NPAT, ORC2, RBM8A, SEC22B, SMG9, SOX13, SOX4, SP3, SRSF9, TCF7L2, TFAP4, TGFBR2

Column: 41523_2025_888_MOESM1_ESM.pdf-0-Gene
Genes (8): ATF7IP, CASP8, CFLAR, CREBBP, IFNGR2, IRF1, JAK2, PRMT7

Column: 41523_2025_888_MOESM1_ESM.pdf-1-Unnamed_0
Genes (24): ATF7IP, AZIN1, CASP8, CDKAL1, CFLAR, CLK1, COX11, CREBBP, HSPA4, IL6ST, LIN54, MAP3K11, NF1, ORC2, RBM8A, SEC22B, SMG9, SOX13, SOX4, SP3, SRSF9, TCF7L2, TFAP4, TGFBR2

Column: 41523_2025_888_MOESM1_ESM.pdf-2-DDA1
Genes (25): CCND1, CDC5L, CHD4, CHMP2A, CHMP6, DNAAF19, ESR1, EWSR1, FDPS, GAD1, GATA3, IRF1, LMO4, LSM6, MAEA, METAP2, NPAT, PLEKHA1, POLR2L, PRMT7, SMC3, SUDS3, TOMM70, U2AF2, UPF1

Column: 41523_2025_888_MOESM1_ESM.pdf-3-COPS6
Genes (20): COPS8, COPZ1, EEF2, EFTUD2, EIF3A, EIF3D, EIF3F, EIF3G, HNRNPC, NEDD8, PHB1, PHB2, PSMA1, PSMA6, PSMD1, RPS19, RRM1, SRSF1, SUPT6H, VCP

Column: 41523_2025_888_MOESM1_ESM.pdf-4-XRCC6
Genes (11): CD58, ERAP1, HLA-A, IFNGR1, IFNGR2, JAK1, JAK2, NLRC5, TAP1, TFAP2C, THOC5

Column: 41523_2025_888_MOESM2_ESM.xlsx-CRISPRko-Gene
Genes (1415): AAMP, ABHD8, ABI3BP, ABRAXAS1, ACAT1, ACO2, ACOT12, ACTN1, ADAM15, ADAM29, ADAMTS15, ADAMTS9, ADAP2, ADCY3, ADCY9, ADGRA2, ADGRD2, ADGRG7, ADIPOR1, ADRB3, ADSL, ADSS1, AFF4, AHI1, AHRR, AKAP1, AKAP12, AKAP7, AKAP9, AKR1C1, AKR1C2, AKR1C3, AKR1C4, AKR1C8, AKT1, AKTIP, ALK, ALS2CL, ALX1, AMDHD2, AMFR, ANKFN1, ANKIB1, ANKLE1, ANKRD16, ANKRD34A, ANKRD34B, ANKRD35, ANKRD55, ANO1, ANO8, ANP32E, ANXA11, ANXA13, AOPEP, AOX1, AP2A2, AP4B1, AP5B1, APC, APH1A, APLNR, APOBEC3A, APOBEC3B, APOBEC3D, APOBEC3F, APOC1, AQP4, AQR, ARCN1, ARHGAP18, ARHGAP27, ARHGAP32, ARHGDIB, ARHGEF19, ARID2, ARL17A, ARL17B, ARL8B, ARMC3, ARMC6, ARPC2, ARRDC3, ASB13, ASB4, ASCC2, ASCL2, ASTN2, ATAD2, ATAD5, ATE1, ATF4, ATF7IP, ATG10, ATM, ATP13A1, ATP2B4, ATP5F1A, ATP5ME, ATP6V0A1, ATR, ATXN1, ATXN10, ATXN7, AZGP1, AZI2, AZIN1, B2M, B3GNT2, B3GNT4, BABAM1, BAG3, BAIAP2L2, BANF1, BARX2, BAZ1B, BBS1, BBS2, BCKDHB, BCL2L15, BDH2, BECN1, BEST2, BHLHE40, BICDL1, BMI1, BOLA1, BORCS8, BORCS8-MEF2B, BRCA1, BRCA2, BRD9, BRF2, BRIP1, BRIX1, BRMS1, BTN2A1, BTN2A2, BTN3A1, BTN3A2, BZW1, C11orf65, C11orf68, C16orf95, C1QTNF1, C21orf91, C22orf31, C5orf15, CACNA1A, CADPS, CALML3, CALML5, CALR, CANT1, CAPNS2, CARD10, CASD1, CASKIN1, CASP10, CASP8, CASZ1, CATSPER2, CATSPERB, CATSPERT, CAVIN1, CBX2, CBX4, CBX6, CBX8, CBY1, CCDC117, CCDC12, CCDC127, CCDC170, CCDC18, CCDC38, CCDC40, CCDC43, CCDC87, CCDC88C, CCDC91, CCHCR1, CCND1, CCNE1, CCNF, CCR10, CCR2, CCT3, CCT4, CCT6A, CCT7, CCT8, CD151, CD160, CD2, CD274, CD58, CDC25A, CDC27, CDC40, CDC5L, CDCA7, CDCA7L, CDH1, CDH2, CDHR5, CDK4, CDK5RAP3, CDKAL1, CDKN2A, CDYL2, CEND1, CENPO, CENPS, CENPS-CORT, CES1, CFAP251, CFL1, CFLAR, CHD1L, CHD4, CHD9, CHEK1, CHEK2, CHID1, CHML, CHMP2A, CHMP6, CHN2, CHST9, CIART, CIB4, CILP2, CIMIP2C, CIROZ, CITED4, CKMT2, CKS1B, CLBA1, CLEC18A, CLIP4, CLK1, CLK2, CLPTM1L, CLTC, CMC1, CMC2, CMSS1, CMTR2, CNTD1, CNTNAP1, COA3, COASY, COIL, COL1A2, COL26A1, COL8A1, COMMD3, COMMD3-BMI1, COMP, COPA, COPB1, COPE, COPS2, COPS4, COPS6, COPS8, COPZ1, COQ2, COQ5, CORO7, CORO7-PAM16, COX11, COX6A1, CPLX1, CPNE1, CPOX, CPSF2, CPT1A, CPVL, CRACR2B, CREB5, CREBBP, CRHR1, CRIP2, CRISPLD1, CRLF1, CRLF3, CRTC1, CSDE1, CSE1L, CSNK1E, CSRP1, CST6, CTDNEP1, CTLA4, CTSD, CTSW, CUL5, CUX1, CXXC4, CYBRD1, CYP2D7, CYP51A1, DAND5, DAP3, DCAF17, DCAKD, DCBLD2, DCLRE1B, DCPH1, DCST2, DDA1, DDAH1, DDB1, DDR1, DDX10, DDX18, DDX46, DDX49, DDX51, DEAF1, DESI1, DFFA, DGKQ, DGLUCY, DHFR, DHPS, DHRS3, DHX29, DLGAP2, DLX1, DLX2, DNAAF19, DNAJA3, DNAJC1, DNAJC27, DNAL4, DNASE1, DNASE2, DNM2, DNMT3A, DPM3, DRAP1, DRD4, DUSP4, DYDC2, DYNC1H1, DYNC1I2, DYNLL1, DYNLRB2, E2F3, EBF1, EBLN1, ECT2, ECT2L, EDEM1, EDEM2, EDN1, EEF1AKMT2, EEF2, EFEMP2, EFNA1, EFNA3, EFNA4, EFR3B, EFTUD2, EHBP1L1, EHD1, EIF1AD, EIF2B4, EIF2S2, EIF3A, EIF3B, EIF3D, EIF3F, EIF3G, EIF3H, EIF3I, EIF4A3, ELK3, ELL, ENDOV, ENPP7, ENTREP3, EOMES, EP300, EPB41L4A, EPB41L5, EPS8L2, ERAP1, ERAP2, ERBB2, ERCC1, ERGIC2, ERH, ERLIN2, ESR1, ESRRG, ETF1, ETNK2, EVI2B, EWSR1, EXO1, EXOSC10, EXPH5, EZH1, FAM114A1, FAM149B1, FAM174B, FAM91A1, FANCC, FANCM, FAR2, FARSA, FAT4, FBH1, FBLN1, FBLN5, FBXO16, FBXO31, FBXO32, FBXO8, FBXW12, FBXW9, FDPS, FERMT1, FES, FGF10, FGFR2, FH, FIBP, FILIP1L, FIS1, FKBP8, FLACC1, FLI1, FLOT1, FMNL1, FMOD, FNDC3B, FOXA1, FOXC2, FOXI1, FOXL1, FRY, FSCN2, FSTL4, FTO, FTSJ3, FURIN, G6PC3, GABBR1, GAD1, GADD45GIP1, GAL, GALNT16, GAPT, GAR1, GATA3, GATAD1, GATAD2A, GATC, GATD1, GBA1, GCAT, GCDH, GCN1, GDAP2, GDF15, GDF9, GDI2, GET3, GFOD1, GFUS, GHDC, GHR, GHSR, GLI2, GLIS2, GMIP, GNL3, GOLGA5, GOLT1A, GON4L, GORASP2, GOSR1, GOT1L1, GPATCH2, GPBP1, GPBP1L1, GPCPD1, GPR156, GPR37L1, GPR68, GRHL2, GSDME, GSE1, GSK3B, GSTCD, GSTM1, GSTM2, GSTM3, GSTM4, GSTM5, GTF2IRD2B, GTF3C4, GTPBP1, GTPBP10, GTPBP3, H2AC20, H2AC21, H2AX, H2BC13, H2BC21, H2BC5, H4C13, H4C15, H4C16, HABP2, HAO2, HAPLN4, HAT1, HAUS8, HCFC1R1, HCN1, HCN3, HCRT, HDDC3, HEATR1, HELQ, HEPACAM2, HEXIM1, HIBADH, HIPK1, HJV, HLA-A, HLF, HMOX2, HNF4G, HNRNPC, HNRNPK, HNRNPM, HNRNPU, HOMER3, HOOK2, HPSE, HRAS, HRK, HROB, HS2ST1, HSCB, HSF2, HSPA13, HSPA4, HSPA9, HSPE1, HTRA1, HYCC2, ID4, IER2, IER3, IFI30, IFNE, IFNGR1, IFNGR2, IFT172, IGFBP5, IGSF21, IL15RA, IL2RA, IL6ST, IMP3, INF2, INHBB, INSL3, INTS12, INTS9, IPO9, IQCN, IRF1, IRF2, IRF8, IRGQ, IRX3, IRX4, IRX5, IRX6, ISL1, IST1, ISYNA1, ITGA10, ITGA6, ITPK1, ITPR1, ITSN2, IYD, JADE2, JAK1, JAK2, JAZF1, JOSD1, JUNB, JUND, KANSL1, KARS1, KAT5, KCNH4, KCNJ4, KCNK7, KCNN4, KCNQ1, KCNU1, KCTD1, KDM6B, KHDC4, KIF7, KISS1, KLC1, KLF1, KLF4, KLF5, KLHDC10, KLHDC4, KLHDC7A, KLHL18, KLHL26, KLHL38, KLHL42, KLHL5, KMO, KPNB1, KRAS, KREMEN1, KRIT1, KRTCAP2, KXD1, KYAT3, L3MBTL3, LAD1, LAMA2, LGALS3BP, LGMN, LGR6, LIN54, LIX1L, LMO4, LMX1B, LNP1, LPAR2, LPCAT1, LPCAT2, LRATD2, LRRC14B, LRRC2, LRRC25, LRRC37A, LRRC37A2, LRRC3B, LRRC41, LRRC56, LRRC8B, LRRD1, LRRIQ1, LRRN2, LSM11, LSM4, LSM6, LSP1, LTO1, LURAP1, LYL1, LYPD5, MACROD1, MAEA, MAFF, MAGI3, MAN1A2, MAN2B1, MAN2C1, MANSC4, MAP1LC3A, MAP1LC3B, MAP1LC3B2, MAP1S, MAP3K1, MAP3K11, MAPT, MASP2, MAST1, MAST3, MAU2, MBLAC2, MCC, MCHR1, MCM8, MCUR1, MDC1, MDM4, MED13L, MED21, MEF2B, MEFV, MEI1, MEOX1, MEP1B, METAP2, METTL5, METTL8, MICALL1, MIEF1, MIER3, MIPOL1, MKLN1, MKRN1, MLLT10, MLX, MMD, MMP24, MOAP1, MOB2, MPP4, MRE11, MRPL10, MRPL23, MRPL34, MRPL49, MRPS18C, MRPS30, MRPS31, MRPS35, MRTFA, MSI1, MSTO1, MTERF1, MTHFD1L, MTHFSD, MTMR11, MTREX, MTX1, MUC1, MUC2, MUC6, MUS81, MUTYH, MYC, MYCT1, MYEOV, MYO9B, MYRF, NACA, NACC1, NAGLU, NAPA, NAPG, NBEAL2, NBPF10, NBPF12, NCAN, NCOA1, NDUFA13, NDUFB1, NDUFB3, NEBL, NEDD8, NEK10, NET1, NF1, NF2, NFASC, NFE2L1, NFIX, NIBAN3, NIF3L1, NIT2, NKX2-1, NKX2-8, NLRC5, NMNAT1, NNT, NOL12, NOL7, NPAT, NPHP3, NPM1, NPTXR, NR1H3, NR2C2AP, NR2F1, NR2F6, NRBF2, NRIP1, NSF, NSMCE2, NSUN2, NSUN4, NTAQ1, NTHL1, NTN4, NUDT13, NUDT17, NUDT21, NUP107, NUP133, NUP205, NUP42, NUP54, NUP93, NUP98, NXF1, NXNL1, OCEL1, OGFOD1, OLA1, OPTC, OR14J1, OR2A7, OR2J2, ORC2, OSR1, OTUD7B, OVOL1, OXLD1, PABPN1, PACS1, PAIP1, PALB2, PALM3, PAM16, PAPPA, PAX9, PBRM1, PBX4, PCBD2, PCNP, PCNX3, PDCD1, PDCD5, PDE4D, PDE4DIP, PDLIM4, PDPK1, PDZK1, PEG10, PEX1, PEX11B, PEX14, PFDN2, PFKFB3, PGLS, PGPEP1, PHB1, PHB2, PHF5A, PHLDA3, PHTF1, PIAS3, PICK1, PIDD1, PIGH, PIK3C2B, PIK3CA, PIK3R3, PILRA, PILRB, PINLYP, PITPNB, PKD1, PKLR, PKP1, PLA2G1B, PLA2G6, PLAUR, PLD1, PLEKHA1, PLEKHA6, PLEKHD1, PLEKHF1, PLEKHH1, PLEKHH3, PLEKHM1, PLEKHO1, PLEKHS1, PLOD2, PLPBP, PLVAP, PMF1, PNPLA2, PNPO, PODXL, POGLUT3, POLR1G, POLR1H, POLR2D, POLR2F, POLR2I, POLR2J, POLR2L, POLR3C, POLR3G, POLR3GL, POMC, POMGNT1, PON2, PPA2, PPFIA1, PPIE, PPIL3, PPM1K, PPM1N, PPP1CB, PPP1R12B, PPP1R12C, PPP1R13L, PPP1R15B, PPP1R9A, PPP2R1A, PPP2R1B, PPP4R3A, PRC1, PRDX2, PRICKLE2, PRKAB2, PRKCQ, PRKRIP1, PRMT7, PRPF19, PRPF3, PRPF31, PRPF38A, PRPF8, PRUNE1, PSMA1, PSMA2, PSMA3, PSMA6, PSMB2, PSMB3, PSMB7, PSMB8, PSMB9, PSMC1, PSMC2, PSMC3IP, PSMC4, PSMD1, PSMD11, PSMD6, PSMD7, PSME3, PSORS1C1, PSORS1C2, PTDSS2, PTEN, PTGER1, PTH1R, PTHLH, PTPN22, PTPN23, PTPN4, PTPRK, PVR, PXN, PYY, RAB11FIP1, RAB35, RAB3A, RAB5C, RAD23A, RAD23B, RAD50, RAD51B, RAD51C, RAD54L, RALB, RAMP2, RAN, RANBP9, RAPGEF4, RARA, RASA2, RASA4, RASSF7, RB1, RBL2, RBM17, RBM19, RBM48, RBM4B, RBM6, RBM8A, RBMXL1, RBP7, RBX1, RCCD1, RECQL, RELA, RELL1, REN, RETREG1, RETREG3, REX1BD, RFX1, RFXANK, RGS17, RHBDD3, RHOD, RHOF, RIC8A, RIN3, RMND1, RNASEH2A, RNASEH2C, RNF115, RNF135, RNF139, RNF213, RNF7, RNPEP, RPA1, RPA2, RPGRIP1L, RPL10A, RPL11, RPL12, RPL13, RPL14, RPL18, RPL18A, RPL19, RPL23A, RPL24, RPL26, RPL27, RPL3, RPL31, RPL32, RPL34, RPL35, RPL36, RPL37, RPL37A, RPL38, RPL4, RPL5, RPL6, RPL7, RPL7A, RPLP0, RPLP2, RPN2, RPS11, RPS13, RPS14, RPS15, RPS15A, RPS17, RPS18, RPS19, RPS20, RPS23, RPS24, RPS27A, RPS3, RPS3A, RPS5, RPS6, RPS6KA5, RPS7, RPS8, RPS9, RPSA, RRM1, RSBN1, RTBDN, RTN2, RUMY2, RUSC1, RUVBL1, RUVBL2, SACK1A, SAMD3, SAMD9, SAMSN1, SART1, SART3, SCAMP3, SCAMP5, SCARA5, SCT, SCTR, SCYL1, SDC1, SDHA, SDHB, SEC22B, SEC31A, SEM1, SETBP1, SETD2, SETD9, SF3A1, SF3A2, SF3B1, SF3B2, SF3B3, SF3B4, SF3B5, SFMBT2, SFPQ, SGCE, SGSM3, SH3TC2, SHISA8, SIPA1, SIRT4, SIRT5, SIVA1, SKIC8, SKIDA1, SLC12A7, SLC14A2, SLC16A1, SLC22A5, SLC25A12, SLC25A13, SLC25A17, SLC25A21, SLC25A22, SLC25A26, SLC25A42, SLC26A1, SLC27A1, SLC30A8, SLC37A3, SLC38A10, SLC39A9, SLC4A7, SLC50A1, SLC6A15, SLC6A18, SLC6A19, SLC6A2, SLC6A3, SLX4, SMAD4, SMARCAL1, SMC3, SMG9, SMIM7, SMIM8, SMN2, SNRNP200, SNRNP27, SNRPD1, SNRPD2, SNRPE, SNTN, SNU13, SNUPN, SNX32, SOX13, SOX4, SP3, SP5, SPATA17, SPATA18, SPC24, SPDEF, SPDYA, SPPL2C, SPRING1, SRCAP, SREBF2, SRFBP1, SRGAP2C, SRL, SRM, SRSF1, SRSF3, SRSF9, SSBP2, SSBP4, ST13, STAT1, STAT5A, STAT5B, STH, STK10, STK11, STK38L, STRADB, STT3B, STX10, STXBP4, SUB1, SUDS3, SUGP1, SUGP2, SULT4A1, SUN2, SUPT5H, SUPT6H, SUPV3L1, SURF1, SYCE2, SYMPK, SYNE1, SYNPR, SYT8, TAB2, TACC2, TALDO1, TAP1, TAP2, TAPBPL, TARDBP, TASOR2, TAX1BP1, TBC1D1, TBC1D16, TBC1D23, TBC1D24, TBC1D31, TBX3, TBX5, TC2N, TCAF1, TCF7L2, TEF, TEFM, TENT5A, TENT5C, TERT, TET2, TFAP2A, TFAP2C, TFAP4, TFG, TFIP11, TFPI2, TGFBR2, THBS3, THOC5, THOC7, TIMM10, TLCD5, TLK1, TLR1, TLR10, TM6SF2, TMC4, TMEM101, TMEM161A, TMEM167A, TMEM184B, TMEM185B, TMEM237, TMEM244, TMEM245, TMEM254, TMEM45A, TMEM59L, TMEM69, TMEM80, TMIE, TMPRSS6, TNC, TNFRSF13C, TNFSF10, TNNI1, TNNT3, TNPO2, TNS1, TOB2, TOMM70, TOP2B, TOX3, TP53, TP53BP1, TPP2, TRAK2, TRAP1, TRAPPC2L, TRIAP1, TRIL, TRIM26, TRIM27, TRIM32, TRIM33, TRIM4, TRIM46, TRIOBP, TRIP13, TRIP6, TRIR, TRMT1, TRMT61B, TRMU, TRPS1, TRPT1, TSPAN1, TSPAN19, TSPAN4, TSPAN5, TSSK6, TTC28, TTC7B, TTLL12, TUBA1B, TUBAL3, TUBG1, TUBG2, TUBGCP2, TXNIP, TYW2, U2AF1, U2AF2, UBA52, UBD, UBE2T, UBLCP1, UCN3, UNC13A, UNC45A, UPF1, UQCRH, UQCRQ, URI1, USHBP1, USP19, USP25, USP39, UVSSA, VANGL1, VASN, VASP, VCAN, VCP, VDAC1, VEZT, VGLL3, VPS25, VPS33B, VPS45, VPS51, VPS52, WARS2, WDR12, WDR43, WDR83, WDR83OS, WNK4, WNT3, WNT7B, XAB2, XBP1, XPNPEP3, XPO1, XRCC2, XRCC5, XRCC6, XRN1, YAP1, YBEY, YJEFN3, YJU2B, YWHAZ, YY1, ZBTB2, ZBTB38, ZBTB7B, ZC3H11A, ZC3HC1, ZCCHC10, ZCCHC24, ZCCHC9, ZFP36L1, ZFPM2, ZFR, ZFYVE26, ZHX1, ZHX2, ZKSCAN8, ZMIZ1, ZNF101, ZNF155, ZNF165, ZNF207, ZNF222, ZNF230, ZNF234, ZNF283, ZNF284, ZNF311, ZNF322, ZNF334, ZNF354A, ZNF404, ZNF500, ZNF506, ZNF652, ZNF697, ZNF703, ZNF714, ZNF75A, ZNF786, ZNF823, ZNF90, ZNF93, ZNRF3, ZSCAN23, ZSCAN29, ZSCAN31, ZSWIM5

Column: 41523_2025_888_MOESM2_ESM.xlsx-CRISPRi-Gene
Genes (1413): AAMP, ABHD8, ABI3BP, ABRAXAS1, ACAT1, ACO2, ACOT12, ACTN1, ADAM15, ADAM29, ADAMTS15, ADAMTS9, ADAP2, ADCY3, ADCY9, ADGRA2, ADGRD2, ADGRG7, ADIPOR1, ADRB3, ADSL, ADSS1, AFF4, AHI1, AHRR, AKAP1, AKAP12, AKAP7, AKAP9, AKR1C1, AKR1C2, AKR1C3, AKR1C4, AKR1C8, AKT1, AKTIP, ALK, ALS2CL, ALX1, AMDHD2, AMFR, ANKFN1, ANKIB1, ANKLE1, ANKRD16, ANKRD34A, ANKRD34B, ANKRD35, ANKRD55, ANO1, ANO8, ANP32E, ANXA11, ANXA13, AOPEP, AOX1, AP2A2, AP4B1, AP5B1, APC, APH1A, APLNR, APOBEC3A, APOBEC3B, APOBEC3D, APOBEC3F, APOC1, AQP4, AQR, ARCN1, ARHGAP18, ARHGAP27, ARHGAP32, ARHGDIB, ARHGEF19, ARID2, ARL17A, ARL17B, ARL8B, ARMC3, ARMC6, ARPC2, ARRDC3, ASB13, ASB4, ASCC2, ASCL2, ASTN2, ATAD2, ATAD5, ATE1, ATF4, ATF7IP, ATG10, ATM, ATP13A1, ATP2B4, ATP5F1A, ATP5ME, ATP6V0A1, ATR, ATXN1, ATXN10, ATXN7, AZGP1, AZI2, AZIN1, B2M, B3GNT2, B3GNT4, BABAM1, BAG3, BAIAP2L2, BANF1, BARX2, BAZ1B, BBS1, BBS2, BCKDHB, BCL2L15, BDH2, BECN1, BEST2, BHLHE40, BICDL1, BMI1, BOLA1, BORCS8, BORCS8-MEF2B, BRCA1, BRCA2, BRD9, BRF2, BRIP1, BRIX1, BRMS1, BTN2A1, BTN2A2, BTN3A1, BTN3A2, BZW1, C11orf65, C11orf68, C16orf95, C1QTNF1, C21orf91, C22orf31, C5orf15, CACNA1A, CADPS, CALML3, CALML5, CALR, CANT1, CAPNS2, CARD10, CASD1, CASKIN1, CASP10, CASP8, CASZ1, CATSPER2, CATSPERB, CATSPERT, CAVIN1, CBX2, CBX4, CBX6, CBX8, CBY1, CCDC117, CCDC12, CCDC127, CCDC170, CCDC18, CCDC38, CCDC40, CCDC43, CCDC87, CCDC88C, CCDC91, CCHCR1, CCND1, CCNE1, CCNF, CCR10, CCR2, CCT3, CCT4, CCT6A, CCT7, CCT8, CD151, CD160, CD2, CD274, CD58, CDC25A, CDC27, CDC40, CDC5L, CDCA7, CDCA7L, CDH1, CDH2, CDHR5, CDK4, CDK5RAP3, CDKAL1, CDKN2A, CDYL2, CEND1, CENPO, CENPS, CENPS-CORT, CES1, CFAP251, CFL1, CFLAR, CHD1L, CHD4, CHD9, CHEK1, CHEK2, CHID1, CHML, CHMP2A, CHMP6, CHN2, CHST9, CIART, CIB4, CILP2, CIMIP2C, CIROZ, CITED4, CKMT2, CKS1B, CLBA1, CLEC18A, CLIP4, CLK1, CLK2, CLPTM1L, CLTC, CMC1, CMC2, CMSS1, CMTR2, CNTD1, CNTNAP1, COA3, COASY, COIL, COL1A2, COL26A1, COL8A1, COMMD3, COMMD3-BMI1, COMP, COPA, COPB1, COPE, COPS2, COPS4, COPS6, COPS8, COPZ1, COQ2, COQ5, CORO7, CORO7-PAM16, COX11, COX6A1, CPLX1, CPNE1, CPOX, CPSF2, CPT1A, CPVL, CRACR2B, CREB5, CREBBP, CRHR1, CRIP2, CRISPLD1, CRLF1, CRLF3, CRTC1, CSDE1, CSE1L, CSNK1E, CSRP1, CST6, CTDNEP1, CTLA4, CTSD, CTSW, CUL5, CUX1, CXXC4, CYBRD1, CYP2D7, CYP51A1, DAND5, DAP3, DCAF17, DCAKD, DCBLD2, DCLRE1B, DCPH1, DCST2, DDA1, DDAH1, DDB1, DDR1, DDX10, DDX18, DDX46, DDX49, DDX51, DEAF1, DESI1, DFFA, DGKQ, DGLUCY, DHFR, DHPS, DHRS3, DHX29, DLGAP2, DLX1, DLX2, DNAAF19, DNAJA3, DNAJC1, DNAJC27, DNAL4, DNASE1, DNASE2, DNM2, DNMT3A, DPM3, DRAP1, DRD4, DUSP4, DYDC2, DYNC1H1, DYNC1I2, DYNLL1, DYNLRB2, E2F3, EBF1, EBLN1, ECT2, ECT2L, EDEM1, EDEM2, EDN1, EEF1AKMT2, EEF2, EFEMP2, EFNA1, EFNA3, EFNA4, EFR3B, EFTUD2, EHBP1L1, EHD1, EIF1AD, EIF2B4, EIF2S2, EIF3A, EIF3B, EIF3D, EIF3F, EIF3G, EIF3H, EIF3I, EIF4A3, ELK3, ELL, ENDOV, ENPP7, ENTREP3, EOMES, EP300, EPB41L4A, EPB41L5, EPS8L2, ERAP1, ERAP2, ERBB2, ERCC1, ERGIC2, ERH, ERLIN2, ESR1, ESRRG, ETF1, ETNK2, EVI2B, EWSR1, EXO1, EXOSC10, EXPH5, EZH1, FAM114A1, FAM149B1, FAM174B, FAM91A1, FANCC, FANCM, FAR2, FARSA, FAT4, FBH1, FBLN1, FBLN5, FBXO16, FBXO31, FBXO32, FBXO8, FBXW12, FBXW9, FDPS, FERMT1, FES, FGF10, FGFR2, FH, FIBP, FILIP1L, FIS1, FKBP8, FLACC1, FLI1, FLOT1, FMNL1, FMOD, FNDC3B, FOXA1, FOXC2, FOXI1, FOXL1, FRY, FSCN2, FSTL4, FTO, FTSJ3, FURIN, G6PC3, GABBR1, GAD1, GADD45GIP1, GAL, GALNT16, GAPT, GAR1, GATA3, GATAD1, GATAD2A, GATC, GATD1, GBA1, GCAT, GCDH, GCN1, GDAP2, GDF15, GDF9, GDI2, GET3, GFOD1, GFUS, GHDC, GHR, GHSR, GLI2, GLIS2, GMIP, GNL3, GOLGA5, GOLT1A, GON4L, GORASP2, GOSR1, GOT1L1, GPATCH2, GPBP1, GPBP1L1, GPCPD1, GPR156, GPR37L1, GPR68, GRHL2, GSDME, GSE1, GSK3B, GSTCD, GSTM1, GSTM2, GSTM3, GSTM4, GSTM5, GTF2IRD2B, GTF3C4, GTPBP1, GTPBP10, GTPBP3, H2AC20, H2AC21, H2AX, H2BC13, H2BC21, H2BC5, H4C13, H4C15, H4C16, HABP2, HAO2, HAT1, HAUS8, HCFC1R1, HCN1, HCN3, HCRT, HDDC3, HEATR1, HELQ, HEPACAM2, HEXIM1, HIBADH, HIPK1, HJV, HLA-A, HLF, HMOX2, HNF4G, HNRNPC, HNRNPK, HNRNPM, HNRNPU, HOMER3, HOOK2, HPSE, HRAS, HRK, HROB, HS2ST1, HSCB, HSF2, HSPA13, HSPA4, HSPA9, HSPE1, HTRA1, HYCC2, ID4, IER2, IER3, IFI30, IFNE, IFNGR1, IFNGR2, IFT172, IGFBP5, IGSF21, IL15RA, IL2RA, IL6ST, IMP3, INF2, INHBB, INSL3, INTS12, INTS9, IPO9, IQCN, IRF1, IRF2, IRF8, IRGQ, IRX3, IRX4, IRX5, IRX6, ISL1, IST1, ISYNA1, ITGA10, ITGA6, ITPK1, ITPR1, ITSN2, IYD, JADE2, JAK1, JAK2, JAZF1, JOSD1, JUNB, JUND, KANSL1, KARS1, KAT5, KCNH4, KCNJ4, KCNK7, KCNN4, KCNQ1, KCNU1, KCTD1, KDM6B, KHDC4, KIF7, KISS1, KLC1, KLF1, KLF4, KLF5, KLHDC10, KLHDC4, KLHDC7A, KLHL18, KLHL26, KLHL38, KLHL42, KLHL5, KMO, KPNB1, KRAS, KREMEN1, KRIT1, KRTCAP2, KXD1, KYAT3, L3MBTL3, LAD1, LAMA2, LGALS3BP, LGMN, LGR6, LIN54, LIX1L, LMO4, LMX1B, LNP1, LPAR2, LPCAT1, LPCAT2, LRATD2, LRRC14B, LRRC2, LRRC25, LRRC37A, LRRC37A2, LRRC3B, LRRC41, LRRC56, LRRC8B, LRRD1, LRRIQ1, LRRN2, LSM11, LSM4, LSM6, LSP1, LTO1, LURAP1, LYL1, LYPD5, MACROD1, MAEA, MAFF, MAGI3, MAN1A2, MAN2B1, MAN2C1, MANSC4, MAP1LC3A, MAP1LC3B, MAP1LC3B2, MAP1S, MAP3K1, MAP3K11, MAPT, MASP2, MAST1, MAST3, MAU2, MBLAC2, MCC, MCHR1, MCM8, MCUR1, MDC1, MDM4, MED13L, MED21, MEF2B, MEFV, MEI1, MEOX1, MEP1B, METAP2, METTL5, METTL8, MICALL1, MIEF1, MIER3, MIPOL1, MKLN1, MKRN1, MLLT10, MLX, MMD, MMP24, MOAP1, MOB2, MPP4, MRE11, MRPL10, MRPL23, MRPL34, MRPL49, MRPS18C, MRPS30, MRPS31, MRPS35, MRTFA, MSI1, MSTO1, MTERF1, MTHFD1L, MTHFSD, MTMR11, MTREX, MTX1, MUC1, MUC2, MUC6, MUS81, MUTYH, MYC, MYCT1, MYEOV, MYO9B, MYRF, NACA, NACC1, NAGLU, NAPA, NAPG, NBEAL2, NBPF10, NBPF12, NCAN, NCOA1, NDUFA13, NDUFB1, NDUFB3, NEBL, NEDD8, NEK10, NET1, NF1, NF2, NFASC, NFE2L1, NFIX, NIBAN3, NIF3L1, NIT2, NKX2-1, NKX2-8, NLRC5, NMNAT1, NNT, NOL12, NOL7, NPAT, NPHP3, NPM1, NPTXR, NR1H3, NR2C2AP, NR2F1, NR2F6, NRBF2, NRIP1, NSF, NSMCE2, NSUN2, NSUN4, NTAQ1, NTHL1, NTN4, NUDT13, NUDT17, NUDT21, NUP107, NUP133, NUP205, NUP42, NUP54, NUP93, NUP98, NXF1, NXNL1, OCEL1, OGFOD1, OLA1, OPTC, OR14J1, OR2A7, OR2J2, ORC2, OSR1, OTUD7B, OVOL1, OXLD1, PABPN1, PACS1, PAIP1, PALB2, PALM3, PAM16, PAPPA, PAX9, PBRM1, PBX4, PCBD2, PCNP, PCNX3, PDCD1, PDCD5, PDE4D, PDE4DIP, PDLIM4, PDPK1, PDZK1, PEG10, PEX1, PEX11B, PEX14, PFDN2, PFKFB3, PGLS, PGPEP1, PHB1, PHB2, PHF5A, PHLDA3, PHTF1, PIAS3, PICK1, PIDD1, PIGH, PIK3C2B, PIK3CA, PIK3R3, PILRA, PILRB, PINLYP, PITPNB, PKD1, PKLR, PKP1, PLA2G1B, PLA2G6, PLAUR, PLD1, PLEKHA1, PLEKHA6, PLEKHD1, PLEKHF1, PLEKHH1, PLEKHH3, PLEKHM1, PLEKHO1, PLEKHS1, PLOD2, PLPBP, PLVAP, PMF1, PNPLA2, PNPO, PODXL, POGLUT3, POLR1G, POLR1H, POLR2D, POLR2F, POLR2I, POLR2J, POLR2L, POLR3C, POLR3G, POLR3GL, POMC, POMGNT1, PON2, PPA2, PPFIA1, PPIE, PPIL3, PPM1K, PPM1N, PPP1CB, PPP1R12B, PPP1R12C, PPP1R13L, PPP1R15B, PPP1R9A, PPP2R1A, PPP2R1B, PPP4R3A, PRC1, PRDX2, PRICKLE2, PRKAB2, PRKCQ, PRKRIP1, PRMT7, PRPF19, PRPF3, PRPF31, PRPF38A, PRPF8, PRUNE1, PSMA1, PSMA2, PSMA3, PSMA6, PSMB2, PSMB3, PSMB7, PSMB8, PSMB9, PSMC1, PSMC2, PSMC3IP, PSMC4, PSMD1, PSMD11, PSMD6, PSMD7, PSME3, PSORS1C1, PSORS1C2, PTDSS2, PTEN, PTGER1, PTH1R, PTHLH, PTPN22, PTPN23, PTPN4, PTPRK, PVR, PXN, PYY, RAB11FIP1, RAB35, RAB3A, RAB5C, RAD23A, RAD23B, RAD50, RAD51B, RAD51C, RAD54L, RALB, RAMP2, RAN, RANBP9, RAPGEF4, RARA, RASA2, RASA4, RASSF7, RB1, RBL2, RBM17, RBM19, RBM48, RBM4B, RBM6, RBM8A, RBMXL1, RBP7, RBX1, RCCD1, RECQL, RELA, RELL1, REN, RETREG1, RETREG3, REX1BD, RFX1, RFXANK, RGS17, RHBDD3, RHOD, RHOF, RIC8A, RIN3, RMND1, RNASEH2A, RNASEH2C, RNF115, RNF135, RNF139, RNF213, RNF7, RNPEP, RPA1, RPA2, RPGRIP1L, RPL10A, RPL11, RPL12, RPL13, RPL14, RPL18, RPL18A, RPL19, RPL23A, RPL24, RPL26, RPL27, RPL3, RPL31, RPL32, RPL34, RPL35, RPL36, RPL37, RPL37A, RPL38, RPL4, RPL5, RPL6, RPL7, RPL7A, RPLP0, RPLP2, RPN2, RPS11, RPS13, RPS14, RPS15, RPS15A, RPS17, RPS18, RPS19, RPS20, RPS23, RPS24, RPS27A, RPS3, RPS3A, RPS5, RPS6, RPS6KA5, RPS7, RPS8, RPS9, RPSA, RRM1, RSBN1, RTBDN, RTN2, RUMY2, RUSC1, RUVBL1, RUVBL2, SACK1A, SAMD3, SAMD9, SAMSN1, SART1, SART3, SCAMP3, SCAMP5, SCARA5, SCT, SCTR, SCYL1, SDC1, SDHA, SDHB, SEC22B, SEC31A, SETBP1, SETD2, SETD9, SF3A1, SF3A2, SF3B1, SF3B2, SF3B3, SF3B4, SF3B5, SFMBT2, SFPQ, SGCE, SGSM3, SH3TC2, SHISA8, SIPA1, SIRT4, SIRT5, SIVA1, SKIC8, SKIDA1, SLC12A7, SLC14A2, SLC16A1, SLC22A5, SLC25A12, SLC25A13, SLC25A17, SLC25A21, SLC25A22, SLC25A26, SLC25A42, SLC26A1, SLC27A1, SLC30A8, SLC37A3, SLC38A10, SLC39A9, SLC4A7, SLC50A1, SLC6A15, SLC6A18, SLC6A19, SLC6A2, SLC6A3, SLX4, SMAD4, SMARCAL1, SMC3, SMG9, SMIM7, SMIM8, SMN2, SNRNP200, SNRNP27, SNRPD1, SNRPD2, SNRPE, SNTN, SNU13, SNUPN, SNX32, SOX13, SOX4, SP3, SP5, SPATA17, SPATA18, SPC24, SPDEF, SPDYA, SPPL2C, SPRING1, SRCAP, SREBF2, SRFBP1, SRGAP2C, SRL, SRM, SRSF1, SRSF3, SRSF9, SSBP2, SSBP4, ST13, STAT1, STAT5A, STAT5B, STH, STK10, STK11, STK38L, STRADB, STT3B, STX10, STXBP4, SUB1, SUDS3, SUGP1, SUGP2, SULT4A1, SUN2, SUPT5H, SUPT6H, SUPV3L1, SURF1, SYCE2, SYMPK, SYNE1, SYNPR, SYT8, TAB2, TACC2, TALDO1, TAP1, TAP2, TAPBPL, TARDBP, TASOR2, TAX1BP1, TBC1D1, TBC1D16, TBC1D23, TBC1D24, TBC1D31, TBX3, TBX5, TC2N, TCAF1, TCF7L2, TEF, TEFM, TENT5A, TENT5C, TERT, TET2, TFAP2A, TFAP2C, TFAP4, TFG, TFIP11, TFPI2, TGFBR2, THBS3, THOC5, THOC7, TIMM10, TLCD5, TLK1, TLR1, TLR10, TM6SF2, TMC4, TMEM101, TMEM161A, TMEM167A, TMEM184B, TMEM185B, TMEM237, TMEM244, TMEM245, TMEM254, TMEM45A, TMEM59L, TMEM69, TMEM80, TMIE, TMPRSS6, TNC, TNFRSF13C, TNFSF10, TNNI1, TNNT3, TNPO2, TNS1, TOB2, TOMM70, TOP2B, TOX3, TP53, TP53BP1, TPP2, TRAK2, TRAP1, TRAPPC2L, TRIAP1, TRIL, TRIM26, TRIM27, TRIM32, TRIM33, TRIM4, TRIM46, TRIOBP, TRIP13, TRIP6, TRIR, TRMT1, TRMT61B, TRMU, TRPS1, TRPT1, TSPAN1, TSPAN19, TSPAN4, TSPAN5, TSSK6, TTC28, TTC7B, TTLL12, TUBA1B, TUBAL3, TUBG1, TUBG2, TUBGCP2, TXNIP, TYW2, U2AF1, U2AF2, UBA52, UBD, UBE2T, UBLCP1, UCN3, UNC13A, UNC45A, UPF1, UQCRH, UQCRQ, URI1, USHBP1, USP19, USP25, USP39, UVSSA, VANGL1, VASN, VASP, VCAN, VCP, VDAC1, VEZT, VGLL3, VPS25, VPS33B, VPS45, VPS51, VPS52, WARS2, WDR12, WDR43, WDR83, WDR83OS, WNK4, WNT3, WNT7B, XAB2, XBP1, XPNPEP3, XPO1, XRCC2, XRCC5, XRCC6, XRN1, YAP1, YBEY, YJEFN3, YJU2B, YWHAZ, YY1, ZBTB2, ZBTB38, ZBTB7B, ZC3H11A, ZC3HC1, ZCCHC10, ZCCHC24, ZCCHC9, ZFP36L1, ZFPM2, ZFR, ZFYVE26, ZHX1, ZHX2, ZKSCAN8, ZMIZ1, ZNF101, ZNF155, ZNF165, ZNF207, ZNF222, ZNF230, ZNF234, ZNF283, ZNF284, ZNF311, ZNF322, ZNF334, ZNF354A, ZNF404, ZNF500, ZNF506, ZNF652, ZNF697, ZNF703, ZNF714, ZNF75A, ZNF786, ZNF823, ZNF90, ZNF93, ZNRF3, ZSCAN23, ZSCAN29, ZSCAN31, ZSWIM5

Column: 41523_2025_888_MOESM3_ESM.xlsx-BC_Risk_signals-High_confidence_genes
Genes (54): ARRDC3, ATF7IP, ATM, BARX2, BRCA2, CCDC40, CCNE1, CDKAL1, CREBBP, CUX1, DUSP4, DYNC1I2, EBF1, ESR1, EXO1, FBXO32, FGFR2, FLACC1, FOXI1, GATA3, INHBB, KCTD1, KLF4, KLF5, KLHDC7A, L3MBTL3, MAP3K1, MRPS18C, MYC, NF1, NRIP1, NTN4, OSR1, PIAS3, RCCD1, RIN3, RSBN1, SETBP1, TBX3, TCF7L2, TET2, TGFBR2, TLR1, TNFSF10, TNNI1, TOX3, TRIM27, TRPS1, WNT7B, ZBTB38, ZCCHC24, ZFP36L1, ZMIZ1, ZNF703
